Paper: PMC5363511
Gene lists read by software from the paper's tables and supplementary files (Rummagene). Names were converted to human gene symbols, whatever the organism studied; row order is not kept.

Column: main.nxml--Affected_Gene
Caption: 8%–10% of pediatric cancers are associated with germline alterations leading to a cancer predisposition (**Table 1**)  Syndromes of Genetic Predisposition Found among Children with Cancer and the Corresponding Affected GenesTP53/CHK2/SNF5FTW1/2RB1FANCAIGAD1BLMWASATMAPCMSH2/MLH1/PMS2TSC1/2ComplexERCC2
Genes (7): APC, WAS, FANCA, ATM, ERCC2, BLM, RB1
